Paper: PMC3076541
Gene lists read by software from the paper's tables and supplementary files (Rummagene). Names were converted to human gene symbols, whatever the organism studied; row order is not kept.

Column: v1.xml-Table_IV-Trait
Genes (7): POLR3E BBS9 NDUFB4 C6 CD82 MIEN1 PLEKHM1
